Paper: PMC12268254
Source: Rummagene, which extracts columns of genes from supplementary tables. Genes are given as human symbols even where the study used another organism, and not in the table's order.

Column: medgen-37-3-medgen-2025-2019.nxml-Table_1-Gene
Genes (25): CYP4F2, IFNL3, ABCG2, CYP2C8, SLC28A3, UGT1A6, CYP3A5, RARG, HLA-B, VKORC1, G6PD, UGT1A1, NUDT15, HLA-A, CYP2C19, CYP2D6, SLCO1B1, CFTR, CACNA1S, CYP2B6, CYP2C9, RYR1, TPMT, CYP3A4, DPYD
